Paper: PMC13631978
Gene lists read by software from the paper's tables and supplementary files (Rummagene). Names were converted to human gene symbols, whatever the organism studied; row order is not kept.

Column: 12964_2026_3054_MOESM2_ESM.pdf-1-Gene_Name
Genes (7): BECN1, BNIP3, COL1A1, COL3A1, COL5A1, SESN1, VIM
